Paper: PMC6553832
Gene lists read by software from the paper's tables and supplementary files (Rummagene). Names were converted to human gene symbols, whatever the organism studied; row order is not kept.

Column: 397.nxml--Gene
Caption: genes, and summarize these risk genes along with the number of total/selected SNPs in **Table 5**  ADNI data analysis results: list of selected genes associated with the phenotypes with the total number of SNPs and the number of selected SNPsBRINP1ABCC9CMASALDH1A2DLC1GIMAP4GIMAP7KMT2ELHFPL3TMEM176BGABRR1CEP85LSLC35F1PLNCADM2A1CFASAH2BSGMS1AGMOBTNL2C6orf10GRIN2ACACNA2D1MRPS9ERICH5MATN2CCR6FGFR1OPRNASET2
Genes (29): A1CF, ABCC9, AGMO, ALDH1A2, ASAH2B, BRINP1, BTNL2, CACNA2D1, CADM2, CCR6, CEP43, CEP85L, CMAS, DLC1, ERICH5, GABRR1, GIMAP4, GIMAP7, GRIN2A, KMT2E, LHFPL3, MATN2, MRPS9, PLN, RNASET2, SGMS1, SLC35F1, TMEM176B, TSBP1
